Paper: PMC9857475
Source: Rummagene, which extracts columns of genes from supplementary tables. Genes are given as human symbols even where the study used another organism, and not in the table's order.

Column: medi-102-e32746.nxml--Markers
Caption: The expression of CD1**3**  CD marker analysis of AMPC by flow cytometryCD13CD14CD29CD31CD34CD38CD44CD49eCD54CD62LCD73CD105HLA-DR
Genes (11): PECAM1 CD44 ITGA5 SELL ITGB1 NT5E ANPEP CD38 CD34 ICAM1 CD14
